Paper: PMC10739750
Source: Rummagene, which extracts columns of genes from supplementary tables. Genes are given as human symbols even where the study used another organism, and not in the table's order.

Column: mmc1.docx-3-Abbreviation
Caption: Supplementary data 1
Genes (67): ACE AHR AKR1C3 AR ARIH1 BCL2 CALM3 CASP7 CAT CCL2 CD4 CDK2 CDK4 CDK6 CHAT COL1A1 COL3A1 CTSD CYP1A2 CYP3A4 DHFR DPP4 EGF EGFR FCER1A G6PD GJA1 GRIN1 GRIN2B HGF HMOX1 HSP90AA1 HSPA5 IL2 IL5 IL6 INSR KCNS2 MAOB MAP2K1 MAPK1 MAPK3 MAPK8 MGA MMP14 MMP2 MMP3 MPO NCOA2 NOS3 NQO1 PIK3CG PON1 PTGER3 PTGS1 PTGS2 RNPEP SCN5A SELE SOD1 SRD5A2 TF TLR4 TNF TP53 VEGFA XDH
